Source: Rummagene, which extracts columns of genes from supplementary tables. Genes are given as human symbols even where the study used another organism, and not in the table's order.

Genes (10): C12orf57 C9 C3 SUPT20H PLAC8 C4A C6 C5 C2 C7
Column: 41598_2025_Article_93284.nxml-Table_3-Code

Paper: PMC11920051
